Paper: PMC9666387
Gene lists read by software from the paper's tables and supplementary files (Rummagene). Names were converted to human gene symbols, whatever the organism studied; row order is not kept.

Column: Table2.XLSX-Sheet1-gene_id; Table2.XLSX-Sheet1-gene_name
Caption: Click here for additional data file
Genes (94): ACADVL ACOT7 ACTG1 AKT2 ATP2A2 ATP2B1 CAP1 CEP85 CERS2 CKAP5 CLIP1 COL8A1 COX7C CUL4A CYFIP1 DCAF5 DDX49 DEK DHFR ECT2 EGR1 ENO1 ERI1 FTH1 G3BP2 GLB1 GNAS GORASP2 GPR107 HDAC9 HSD17B4 HSPA8 HTATIP2 HTATSF1 JTB KLC2 LDHA LIMA1 MAP1LC3B MCM4 MCRS1 MELK MEN1 MEPCE MRPS27 MYOF NELFCD NME1 NUMA1 OGDH PABPC1 PDXK PHB2 PHF23 PITRM1 POLR2E PPM1A PPP2R2A PRAG1 PRKCD PTK7 PUM2 RAB43 RAB5IF RAN RPL15 RPL21 RPL26L1 RPL30 RPS3A RPS6 SEC23B SEPHS1 SHISA5 SLBP SLC35E2B SRP72 SRPK1 STAT1 STIP1 TADA3 TAP2 TARDBP TBC1D14 TCP1 TECR TP53INP2 TPM4 TXNDC5 USP33 WSB2 XPNPEP1 XRCC5 YWHAB

Column: Table1.XLSX-Sheet1-gene_id; Table1.XLSX-Sheet1-gene_name
Caption: Click here for additional data file
Genes (79): ALDH5A1 APC APOLD1 ARPIN-AP3S2 ARTN ASNS BATF3 BCL2L2 BLOC1S6 CBL CCDC137 CCDC190 CD24 CD276 CDC42SE2 CHMP1B CLDN2 COL8A1 CXCL16 CXCL8 ELK3 F8A3 FAM217B FGFR3 FKRP FOLR1 H2BC11 HMSD IL11 JDP2 KAT6B KCTD21 LRRC8D LY6G5B METRN MYC NBPF19 NIPSNAP1 NPHP3 NRSN2 PAQR4 PCDHGC3 PDP1 PHGDH PLEKHH2 PLLP RAB6A RPL17-C18orf32 RPL29 S100PBP SESN2 SH3PXD2B SLC39A1 SLC6A6 STARD7 STBD1 TAF7 TCEAL4 TEAD1 TEN1 TMEM120B TMT1A TOMM40L TOMM6 TRIM32 TRIM56 TRIM65 TUBB3 TUBB6 TVP23C VTN ZDBF2 ZHX1-C8orf76 ZNF264 ZNF41 ZNF672 ZNF714 ZNF84 ZSWIM9

Column: Table3.XLSX-Sheet1-gene_id
Caption: Click here for additional data file
Genes (74): AHNAK APC APOLD1 ASNS ATF3 B3GNT5 CASP2 CCDC190 CD24 CHAMP1 CIPC CITED2 CMKLR2 COL1A1 CXCL8 CYB561D1 DAG1 DCTN5 DNLZ DYRK2 EPM2A ERCC5 EVPL FER FRS2 GABARAPL1 HYPK IL6 JDP2 KDM6B KRT17 LASP1 LBHD1 LOC102723996 LYRM1 MAFK MDFIC MDM4 MINDY2 MRFAP1 MUC1 NEURL1B NPR1 PAQR4 PDXP PIK3R2 POLR2J2 PPAN-P2RY11 RBMS3 RPS17 SESN2 SLC7A2 SRRM2 STIMATE-MUSTN1 TGIF2 TGIF2-RAB5IF TGOLN2 THTPA TOMM6 TRAF4 TTPAL TUBA1A TUBB2B VTN ZBTB7B ZNF133 ZNF213 ZNF320 ZNF440 ZNF502 ZNF548 ZNF614 ZNF664 ZNF791

Column: Table3.XLSX-Sheet1-gene_name
Caption: Click here for additional data file
Genes (76): AHNAK APC APOLD1 ASNS ATF3 B3GNT5 CASP2 CCDC190 CD24 CHAMP1 CIPC CITED2 CMKLR2 COL1A1 CXCL8 CYB561D1 DAG1 DCTN5 DNLZ DYRK2 EPM2A ERCC5 EVPL FER FRS2 GABARAPL1 HYPK IL6 JDP2 KDM6B KRT17 LASP1 LBHD1 LYRM1 MAFK MATR3 MDFIC MDM4 MINDY2 MRFAP1 MT-ATP6 MUC1 MYO18A NEURL1B NPR1 PAQR4 PDXP PIK3R2 POLR2J2 PPAN-P2RY11 RBMS3 RPS17 SESN2 SLC7A2 SRRM2 STIMATE-MUSTN1 TGIF2 TGIF2-RAB5IF TGOLN2 THTPA TOMM6 TRAF4 TTPAL TUBA1A TUBB2B VTN ZBTB7B ZNF133 ZNF213 ZNF320 ZNF440 ZNF502 ZNF548 ZNF614 ZNF664 ZNF791
